Paper: PMC13038212
Source: Rummagene, which extracts columns of genes from supplementary tables. Genes are given as human symbols even where the study used another organism, and not in the table's order.

Column: jci-136-193087-s022.xlsx-14_vs_0_DEG_significant_only_WT-Unnamed_0
Genes (423): ABLIM2, ACBD7, ACP3, ADCY3, ADD2, AEN, AGPAT5, AIF1L, AK4, ANKRD45, ANLN, ANXA8L1, APCDD1, APELA, APLP1, APOLD1, AQP10, AQP6, ARHGAP11A, ARHGAP11B, ARHGEF39, ARL6IP1, ASF1B, ASPM, ASTN2, ATAD2, ATP8B3, AUNIP, AURKA, AURKB, BBC3, BCAT1, BEST3, BIRC5, BLM, BORA, BRCA2, BRIP1, BTN3A2, BUB1, BUB1B, C18orf54, C19orf18, C1S, C21orf58, C5orf34, CA3, CACNA1B, CADPS, CALN1, CAPG, CCDC15, CCDC18, CCNA2, CCNB1, CCNB2, CCNE2, CCNF, CDC20, CDC25C, CDC45, CDC6, CDC7, CDCA2, CDCA3, CDCA4, CDCA5, CDCA7, CDCA8, CDK1, CDKN1A, CDKN2C, CDKN3, CEACAM19, CENPA, CENPE, CENPF, CENPI, CENPK, CENPM, CENPN, CENPO, CENPU, CENPW, CEP128, CEP135, CEP152, CEP55, CEP72, CEP85L, CFD, CHAF1A, CHAF1B, CHEK1, CHEK2, CHRM4, CIP2A, CIT, CKAP2, CKAP2L, CKS2, CLCNKB, CLEC2A, CLSPN, COL12A1, COL7A1, CPAP, CPNE2, CYP3A5, CYP46A1, DDIAS, DDIT4, DDX11, DEPDC1, DEPDC1B, DERL3, DHFR, DIAPH3, DIRAS2, DLGAP5, DMPK, DNA2, DNAI3, DSCC1, DTL, E2F2, E2F7, ECT2, EDA2R, ELAVL2, EME1, ENO1, ENO2, EPB41L2, EPHA4, ERCC6L, ESCO2, ESPL1, ESYT3, ETNPPL, EXO1, EXPH5, FAAP24, FADS3, FAM111B, FANCD2, FANCG, FANCI, FAS, FBLN1, FBXO5, FEN1, FIRRM, FKBP5, FOXM1, GADD45A, GAS2L3, GDF15, GGH, GINS1, GINS2, GNAO1, GPER1, GPR39, GPSM2, GREB1L, GRM2, GTSE1, H1-0, H1-1, H1-3, H1-5, H2AC6, H2AC8, H3C4, H4C3, H4C5, H4C8, HELLS, HJURP, HMGB2, HMGN2, HMMR, HOPX, HPDL, HROB, HSPA2, HUNK, IL17B, IQGAP3, KHK, KIF11, KIF14, KIF15, KIF18A, KIF18B, KIF20A, KIF20B, KIF22, KIF23, KIF2C, KIF4A, KIFC1, KIFC3, KLRF2, KNL1, KNSTRN, KNTC1, KPNA2, LDHA, LEFTY2, LIG1, LINGO1, LRRC4B, LRRCC1, LXN, MAD2L1, MAP2K6, MASTL, MCM10, MCM2, MCM3, MCM4, MCM5, MCM6, MELK, MIS18A, MIS18BP1, MKI67, MMRN2, MND1, MNS1, MT-ATP6, MT-ATP8, MT-CO1, MT-CO2, MT-CO3, MT-CYB, MT-ND1, MT-ND2, MT-ND3, MT-ND4, MT-ND4L, MT-ND5, MT-ND6, MT2A, MTFR2, MTHFD2, MXD3, MYBL2, MYO3A, MYO5C, MYRFL, NBEAL2, NCAPD2, NCAPG, NCAPG2, NCAPH, NDC80, NDE1, NDUFAF8, NEIL3, NEK2, NEMP2, NET1, NETO2, NMU, NNAT, NOSTRIN, NRM, NTMT2, NTN4, NUF2, NUSAP1, OIP5, ORC1, PAPPA, PARPBP, PASK, PBK, PCDHA9, PCDHGC4, PCK2, PCLAF, PDGFB, PHF19, PHGDH, PHLDA3, PIF1, PIMREG, PKDCC, PKN3, PLAUR, PLCL2, PLK1, PLK4, PLTP, PNMA2, POC1A, POF1B, POLA2, POLQ, POSTN, PRC1, PRIM1, PRND, PRPS2, PRR11, PRRT2, PRTFDC1, PSMB8, PSMC3IP, PSRC1, PTCHD4, PTTG1, PUS7, RAB38, RACGAP1, RAD51, RAD51AP1, RAD54L, RASSF2, RCC1, RDM1, REXO5, RFC2, RGS11, RNASEH2A, RNFT2, RPS27L, RPUSD1, RRM2, RTKN2, RUMY2, SACK1D, SAPCD2, SESN1, SEZ6L2, SGIP1, SGO1, SGO2, SHCBP1, SHMT1, SKA1, SKA3, SLC13A3, SLC16A14, SLC28A3, SLC2A1, SLC2A9, SLC35D3, SLC43A1, SLC43A2, SLC45A2, SLC4A8, SLC6A13, SLC7A6, SLCO2A1, SLFN13, SMC4, SOD3, SP6, SPAG5, SPATA13, SPATA18, SPC24, SPC25, SPMIP5, SPTBN5, STIL, STK26, STMN1, SULF2, SUSD2, SYNGR3, SYT2, TACC3, TAFA2, TAPBPL, TCF19, TESMIN, TIFA, TIMELESS, TINAGL1, TIPE1, TK1, TMCO4, TMEM132A, TMSB15A, TNC, TNFRSF10C, TNFRSF25, TOP2A, TPX2, TRAIP, TRH, TRIM22, TRIM36, TRIM59, TRIP13, TROAP, TTF2, TTK, TUBA1B, TUBA1C, TUBB, TUBB2B, TUBB4B, UBE2C, UBE2T, UCP2, UHRF1, VRK1, WDHD1, WDR62, WDR76, XRCC2, ZDHHC14, ZMYND10, ZNF519, ZNF524, ZNF732, ZWINT
